Gene lists read by software from the paper's tables and supplementary files (Rummagene). Names were converted to human gene symbols, whatever the organism studied; row order is not kept.

Genes (25): IL6R TGFB1 IL15RA IL1RN TNF IL1A TNFRSF10A IFNAR2 IFNG TNFRSF1A LTA IL7R IL4R IL1B IFNGR2 IL10 TGFBR1 IL13 IL12A IL2 CXCL8 IL6 IL4 IL12B IL15
Column: v1.xml-Table_2-Cytokine

Paper: PMC3771080
